Gene lists read by software from the paper's tables and supplementary files (Rummagene). Names were converted to human gene symbols, whatever the organism studied; row order is not kept.

Genes (78): DGCR2, AXL, MDK, NUDT16L1, SLC36A1, ATG12, MCAM, HSPB1, ANO1, SLC25A3, GDF15, CPOX, CDCP1, CKB, MSI1, CARMIL2, TINAGL1, MBTPS1, FGF19, DNMT3B, RBFOX2, F2RL1, NACC2, FIBCD1, MAPKAP1, PIP4K2A, KLK6, SNN, ABT1, HPCAL1, NMB, CYB561D2, PALM, NME4, ERRFI1, RPS2, MAD2L2, ZNF358, TGFBR3L, DKK1, RNF208, SPATS2, CIRBP, RAB11FIP1, SERINC2, FTL, CYP4F11, FDFT1, TNFRSF18, CLU, FXYD5, HDHD5, BOD1, PTPMT1, TFAP4, MTAP, TMEM54, BEX3, KRT7, SEMA3B, PTPN1, PYGO2, CRABP2, SLC35D4, NOTUM, SCD, CRLF1, ZNF219, CST6, ATP5MC2, ARPC4, RAMP1, PARM1, TRIM14, GAL, KPNA2, TMEM109, ATP6V1G1
Column: mmc2.pdf-0-Table_S2_RNA-seq_for_NUDT16L1_knockdown_related_to_Figure_2

Genes (77): RPS2, TFAP4, CRABP2, ANO1, ATP6V1G1, CKB, ARPC4, RBFOX2, GDF15, SLC35D4, PIP4K2A, CYP4F11, KRT7, RAB11FIP1, MBTPS1, RAMP1, FGF19, CYB561D2, ZNF358, FIBCD1, FXYD5, KLK6, HPCAL1, NACC2, PARM1, SLC25A3, RNF208, SEMA3B, F2RL1, MAPKAP1, NME4, SNN, CRLF1, TINAGL1, PYGO2, NMB, DKK1, SPATS2, ATP5MC2, BOD1, SLC36A1, GAL, PTPMT1, PALM, AXL, TMEM54, TRIM14, CIRBP, KPNA2, HDHD5, FDFT1, CDCP1, CPOX, TMEM109, CARMIL2, MAD2L2, PTPN1, SERINC2, ATG12, ZNF219, ERRFI1, MDK, BEX3, HSPB1, TGFBR3L, MTAP, ABT1, NOTUM, MSI1, MCAM, CLU, SCD, FTL, CST6, TNFRSF18, DGCR2, DNMT3B
Column: mmc2.pdf-0-Unnamed_11

Genes (76): SIGIRR, CYBA, NCS1, SHISA5, CIB2, KLF13, NOTCH3, SQSTM1, TMEM151A, CST3, TRNP1, PRPF4, NICOL1, IER5L, TMEM59L, PDCD6, NRTN, ABHD14A, JAG1, MAT2A, DPYSL5, HMGN2, RRP36, BCL2L2, KCNQ2, CTXN1, HES6, MESP1, CCND3, IFITM2, VPS26C, TGM2, BCAM, BRI3, CAV1, STAT3, SLC25A33, RAF1, MBOAT1, SLC7A1, FGFBP1, CMTM3, GRHL3, GJB3, CLEC11A, SH3RF1, TMEM179B, DHRS3, SSTR5, IGFBP6, GADD45B, PANX2, CCN2, INSIG1, XXYLT1, BRSK2, SMAD6, BBLN, XPNPEP1, EEF1A2, LGALS3BP, FARP2, PTPRU, TUSC2, MELTF, ST6GALNAC6, NACC1, SEMA6B, MALSU1, TMEM121, ISOC1, COL18A1, ATG4D, CRIP2, EGFL7, VGLL4
Column: mmc2.pdf-1-ENSG00000128564

Genes (79): CCN2, FGFBP1, GRHL3, PTPRU, SEMA6B, JAG1, EEF1A2, SSTR5, HMGN2, MESP1, MALSU1, GJB3, TMEM121, SMAD6, BRI3, RPSA2, MT-CO1, CIB2, SIGIRR, EGFL7, MELTF, NRTN, TUSC2, CCND3, CMTM3, PANX2, ATG4D, TMEM151A, CLEC11A, GADD45B, KCNQ2, NACC1, TMEM59L, NICOL1, TMEM179B, LGALS3BP, CRIP2, SH3RF1, MBOAT1, STAT3, DPYSL5, RAF1, VPS26C, CYBA, IER5L, BBLN, ABHD14A, KLF13, PDCD6, TRNP1, XXYLT1, DHRS3, INSIG1, SLC7A1, CST3, CTXN1, FARP2, NOTCH3, PRPF4, IFITM2, BCAM, BCL2L2, BRSK2, ST6GALNAC6, SQSTM1, XPNPEP1, TGM2, SHISA5, COL18A1, HES6, ISOC1, MAT2A, CAV1, NCS1, VGLL4, RRP36, IGFBP6, SLC25A33, MT-ND4
Column: mmc2.pdf-1-VGF

Genes (79): EYA3, CD22, ARHGEF40, TSPAN4, CD81, AFG3L2, EPHX1, CYRIB, ZNF618, METTL26, TPCN1, TMEM98, GAMT, DPM3, KHNYN, TEDC2, CLMB, HAS3, CPA4, HOMER3, COL9A3, MAGEF1, MFHAS1, MLPH, ACTR5, AGPAT2, MBOAT7, POGK, SNAP29, TCEA2, TEAD3, TERT, TOMM20, MMP17, HIPK2, KRT80, SRC, CNOT11, CNOT9, METRN, CPLX1, RFFL, ENHO, BCL7A, DPYSL3, FBLN1, TST, HSD11B2, ELK3, KSR2, ESYT2, E2F2, UCK2, ZP3, METRNL, ENTPD7, CDH22, GSTP1, SAT1, DAZAP2, LRRC61, SSR4, MAPK6, NPW, GRIN2D, PDGFB, GRK5, PLAGL2, SIK1, LY6E, OSGIN1, FABP5, MARCKSL1, SCRN1, TRUB2, ZDHHC4, NIPA2, ESAM, WDR82
Column: mmc2.pdf-2-ENSG00000272405

Genes (81): PIP4K2B, LRRC61, MBOAT7, AFG3L2, ENTPD7, ENHO, CD22, SIK1, TSPAN4, HSD11B2, ESAM, ZP3, GSTP1, CPLX1, HAS3, OSGIN1, ESYT2, GAMT, PLAGL2, MAPK6, CYRIB, CNOT11, MAGEF1, BCL7A, SRC, CD81, MFHAS1, METRNL, SNAP29, MLPH, KRT80, AGPAT2, COL9A3, TEAD3, TERT, PDGFB, CDH22, MARCKSL1, ZDHHC4, DPM3, HOMER3, TPCN1, TEDC2, RFFL, DPYSL3, CNOT9, TCEA2, FBLN1, E2F2, LY6E, KHNYN, TMEM98, METTL26, ZCCHC3, ARHGEF40, TRUB2, DAZAP2, FABP5, SSR4, GRIN2D, EYA3, ZNF618, EPHX1, TOMM20, SCRN1, CPA4, POGK, WDR82, SAT1, GRK5, KSR2, TST, UCK2, NPW, HIPK2, NIPA2, MMP17, CLMB, METRN, ELK3, ACTR5
Column: mmc2.pdf-2-RP11-284F21_10

Genes (77): LRRN2, FNDC10, ID2, NME3, POLE3, ERG28, SIVA1, FZD2, NR2F1, RGS14, GSR, ZNF580, DUSP6, PNPLA2, SPAG7, STARD3NL, BBC3, CRKL, TRA2B, ELFN2, IGF2, KLF2, FAM32A, PEX6, RRBP1, PIM1, GALNT11, ADGRB2, C19orf81, SLC39A9, NENF, URI1, VTI1A, PAM, GPX4, RAB7A, TRIB1, NECAP1, RBPMS2, ADAM19, AGRN, SECTM1, TM7SF2, MYL6B, SPG21, PPP1R16A, CDC42SE1, MEST, SDC1, ORAI2, EFNA2, SIRPA, TUBA1A, DENND5A, EPHB2, RHOD, PTPN18, RPLP1, PAK1, ADM, DPP7, SFXN2, NECTIN2, ERO1A, EFNB2, MFSD2A, TONSL, NPDC1, TIMP1, NFE2L2, ENKD1, H2AZ2, ADCY7, GNG5, NPTXR, PITPNC1, ERFE
Column: mmc2.pdf-3-ENSG00000142798

Genes (79): TUBA1A, SDC1, RPLP1, GNG5, DPP7, VTI1A, TRA2B, TM7SF2, NECAP1, URI1, POLE3, FZD2, SEC22B, FNDC10, LRRN2, GALNT11, IGF2, NPTXR, MT-CO2, PITPNC1, NENF, ADCY7, SIVA1, EFNA2, RHOD, NECTIN2, PEX6, TIMP1, ERG28, ZNF580, BBC3, SPAG7, PAK1, ORAI2, DENND5A, MEST, KLF2, NR2F1, CDC42SE1, AGRN, DUSP6, PAM, PIM1, PPP1R16A, MYL6B, ADM, GSR, ADGRB2, RAB7A, C19orf81, EPHB2, SLC39A9, RBPMS2, ELFN2, ENKD1, STARD3NL, MT-ND1, SPG21, ERO1A, TRIB1, NPDC1, RGS14, RRBP1, ERFE, SIRPA, NFE2L2, SECTM1, H2AZ2, FAM32A, SFXN2, CRKL, ID2, ADAM19, PTPN18, TONSL, PNPLA2, MFSD2A, NME3, EFNB2
Column: mmc2.pdf-3-HSPG2

Genes (82): STK24, PUDP, ARL3, RBCK1, LAMA5, TLE2, HLA-E, CDKN1B, DMPK, MCRIP2, TCIRG1, TBC1D14, PCDH1, SUCLG1, NPC2, BANF1, B4GALT5, IMPA2, DGCR6L, TREX1, SYNGR1, TES, WDR1, HTR7, DVL1, UBALD2, HPS6, BCL9, UBE2Z, FAM43A, JUN, RCN1, SLC45A4, THBS1, RAB3D, ATF5, PPDPF, ADGRF1, SMAD3, GPX1, PGF, TMEM219, GRN, LOXL2, APLP2, PPP1R1A, SOX4, TNS3, CEACAM19, SEPTIN1, IFFO2, KLF11, TESK2, SNAPIN, GAS6, NDRG3, SLC39A3, VEGFB, HR, RAB5B, TNFAIP2, ZNF444, GTF2E2, STARD10, TMEM69, SPTLC2, CCDC57, TMEM41A, RGS10, SOX18, CBX4, JAG2, AREG, QPCTL, MZT2B, TPI1, IAH1, SNCG, FECH, CNPY3, PEX19, SPEG
Column: mmc2.pdf-4-ENSG00000129451

Genes (81): WDR1, LAMA5, GTF2E2, BCL9, ADGRF1, B4GALT5, SPTLC2, JAG2, LOXL2, GPX1, TREX1, SMAD3, CEACAM19, RCN1, KLF11, TPI1, TESK2, DVL1, DGCR6L, IAH1, NPC2, TNFAIP2, ARL3, SOX18, HTR7, SPEG, HLA-E, VEGFB, TNS3, TBC1D14, RAB3D, SYNGR1, SNAPIN, ATF5, SLC45A4, PPDPF, ZNF444, QPCTL, PGF, DMPK, STARD10, RBCK1, SLC39A3, SOX4, TMEM219, MZT2B, CBX4, PEX19, TMEM41A, GRN, UBE2Z, FAM43A, RAB5B, TCIRG1, NDRG3, TES, APLP2, FECH, IMPA2, PPP1R1A, THBS1, RGS10, HR, STK24, PUDP, UBALD2, TLE2, AREG, IFFO2, GAS6, PCDH1, TMEM69, SNCG, BANF1, CCDC57, MCRIP2, JUN, CNPY3, HPS6, CDKN1B, SUCLG1
Column: mmc2.pdf-4-KLK10

Genes (80): KREMEN2, MAP7D1, MKRN2, BTBD2, SYT3, PTDSS2, RFC5, TRAPPC1, EPB41L1, ADO, DLK2, CNIH1, RBSN, AGO1, SH3BGRL3, NES, PIP5K1A, TMEM258, FLNC, NUBP2, FUOM, PRRX2, WIPI1, MEF2D, ACVR1B, ALDH3B1, DDIT4, FBXL19, ARHGEF19, TTL, RAB2B, COX18, LGMN, FAM131C, RAD54L2, DNAJB5, SHD, SLC45A3, ZFPM1, PRR7, COL13A1, LIME1, MARVELD3, JUND, DYNC2I2, MZF1, SYNE4, OSTF1, TAF10, NDUFS8, TP53I13, PITX3, TTPAL, PIAS3, LRRC26, CYB561D1, CENPV, PRKAR2A, TGFB1, LINGO1, HSPA1B, ABHD2, NAT16, TRAM2, FAAP20, POLR1E, AK2, IFNLR1, STING1, RPS12, ELOA, SLC6A6, NLGN2, PLAGL1, MISP3, GAA, PLOD3, LRRC8A, PTPRS, FADS3
Column: mmc2.pdf-5-ENSG00000100139

Genes (80): CNIH1, PIAS3, TAF10, RBSN, POLR1E, LINGO1, LRRC26, DDIT4, COL13A1, RAD54L2, FBXL19, PRRX2, MZF1, TRAPPC1, NES, LGMN, ACVR1B, MARVELD3, AK2, GAA, HSPA1B, SLC6A6, FADS3, RFC5, FAAP20, DLK2, RPS12, MKRN2, STING1, WIPI1, ADO, MT-ATP6, FAM131C, CYB561D1, SYNE4, PLOD3, SLC45A3, KREMEN2, PITX3, PTDSS2, DYNC2I2, TTPAL, ALDH3B1, OSTF1, NAT16, FUOM, PTPRS, TMEM258, JUND, NUBP2, COX18, LIME1, TGFB1, MEF2D, TP53I13, SHD, EPB41L1, AGO1, PLAGL1, PRKAR2A, DNAJB5, ARHGEF19, TRAM2, PRR7, SH3BGRL3, NLGN2, CENPV, NDUFS8, ZFPM1, TTL, MAP7D1, SYT3, FLNC, IFNLR1, LRRC8A, ELOA, ABHD2, RAB2B, PIP5K1A, BTBD2
Column: mmc2.pdf-5-MICALL1

Genes (78): PAFAH2, BTF3L4, SULF2, SLC75A1, FRRS1, TSEN15, PARD6A, BSPRY, SENP3, GOLPH3, BICRA, SLC25A32, BMERB1, DLG5, SLC31A1, TMUB1, PTPN14, VASN, POLR1D, CXCL1, SLC17A5, TMEM52, SHISA4, PLPP2, ASF1B, CDK2AP2, CD47, MTF1, ALDH4A1, TECR, TWF2, RAD23B, GARS1, PGM1, HAGHL, UTP4, EMP3, TLX3, ACOT8, DLGAP4, ACOT9, AUNIP, HLA-A, SLC67A1, SLC38A5, GABRD, MAL2, STMN3, SLC30A3, RHBDL3, KCMF1, GPC1, THEM6, EHD4, MIB2, ADRA2C, PEMT, PIEZO1, FTO, XPO7, NOL3, COX15, EVPL, FERMT3, KRT15, AGTRAP, PIDD1, GNAI1, GABARAPL1, NEK6, CITED1, CHST13, IPO13, ANTKMT, TAF5L, ZFAND3, DMTN, PRRT4
Column: mmc2.pdf-6-ENSG00000165672

Genes (78): VASN, SENP3, PGM1, CXCL1, IPO13, HLA-A, PEMT, GNAI1, FERMT3, SLC30A3, DLG5, CHST13, KRT15, BICRA, EVPL, ALDH4A1, SLC31A1, GPC1, SLC67A1, ACOT9, SLC38A5, TMUB1, BMERB1, THEM6, COX15, NOL3, TWF2, TMEM52, FRRS1, HAGHL, TSEN15, MAL2, PRRT4, POLR1D, ASF1B, SULF2, PIEZO1, SHISA4, EHD4, PARD6A, BSPRY, PTPN14, BTF3L4, AGTRAP, KCMF1, PIDD1, CD47, SLC25A32, STMN3, TECR, ANTKMT, SLC17A5, EMP3, PAFAH2, ADRA2C, RHBDL3, NEK6, GABRD, MTF1, ZFAND3, GOLPH3, SLC75A1, DMTN, ACOT8, CDK2AP2, TAF5L, CITED1, PLPP2, RAD23B, MRPL45, TLX3, FTO, XPO7, GABARAPL1, MIB2, AUNIP, UTP4, DLGAP4
Column: mmc2.pdf-6-PRDX3

Genes (75): LIMS2, ALG3, CRCP, SNAPC4, GID8, NDUFV2, SLC22A31, SRRM2, RPL10, PHF10, PIP4K2C, G6PD, UBE2D1, ITGB5, BCL7C, MYBL2, GSE1, COL1A2, CMBL, MICAL2, MMP15, TBC1D8, RWDD1, DUSP4, VKORC1, MTSS2, FLNA, USF2, WSB1, POLE, VDAC1, RTCB, ANKRD2, HLA-B, GPRC5C, FAM222A, ZDHHC9, PPP3CB, PDIA4, ABHD10, IGFBP2, UBE2L3, LIPA, DCLRE1B, MZT2A, GATC, BEGAIN, PRPS1, ABCC3, AKIRIN1, GAPDH, MAFK, ADIPOR2, JDP2, PER2, CXXC1, SYT12, PPP1R8, MEGF8, CORO1C, ARHGEF10L, IPO4, PXDC1, SLC48A1, TPRG1L, MEX3D, EFNB1, MICALL2, KRT32, AGPAT1, CDC25A, PDCD2, MSX1, MPHOSPH6, ZBTB39
Column: mmc2.pdf-7-ENSG00000172270; mmc2.pdf-7-BSG

Genes (77): DEDD2, SUMO3, KCNK5, SUMF1, CDH1, NEURL1, BAG3, BMP1, ZDHHC7, GSTZ1, ERGIC3, HMGA1, SLC39A4, P3H3, PDPK1, DSTN, CNNM2, QSER1, MARVELD2, STK35, MPC2, HOXB5, ZDHHC6, INTS1, CDK18, EMC9, AIMP2, STN1, CMTM7, P4HTM, FGFR3, NAGK, ROMO1, HLA-C, SCAND1, ISG20L2, LRFN1, DACT1, WNT3A, TMEM158, NDUFA13, TMEM201, GLRX5, SOX9, NAT14, SPINDOC, SMARCD3, PSENEN, PDLIM5, CCNP, PDE4A, TMEM230, SERPINH1, POLR2D, HSD17B7, FAF1, SLC16A3, IPO9, SERTAD3, SCN1B, ILF2, TNRC6C, NUCB1, SMIM29, ZNF18, CYB561A3, WFS1, PDLIM7, LSM6, SLC38A10, DCTN5, REEP6, TBX1, MGRN1, TBL1X, NRARP, C8orf82
Column: mmc2.pdf-8-ENSG00000113838

Genes (79): SERTAD3, SCN1B, FAF1, IPO9, DEDD2, C8orf82, MT-CO3, INTS1, CNNM2, PDE4A, STK35, SLC39A4, TMEM158, EMC9, SCAND1, FGFR3, MARVELD2, SLC38A10, NAGK, ZNF18, NDUFA13, TMEM230, SUMF1, HMGA1, PDLIM5, SPINDOC, WFS1, DACT1, REEP6, SMIM29, QSER1, CDH1, CYB561A3, LRFN1, BAG3, MPC2, DSTN, STN1, ERGIC3, CMTM7, SUMO3, MGRN1, SMARCD3, AIMP2, PDLIM7, ILF2, GLRX5, TNRC6C, SLC16A3, P4HTM, GSTZ1, KCNK5, ISG20L2, PCGF2, NUCB1, CCNP, SERPINH1, PSENEN, ZDHHC7, SOX9, CDK18, HSD17B7, NAT14, ZDHHC6, TBL1X, PDPK1, NRARP, DCTN5, TBX1, ROMO1, POLR2D, HOXB5, LSM6, NEURL1, BMP1, WNT3A, HLA-C, P3H3, TMEM201
Column: mmc2.pdf-8-TBCCD1

Genes (80): TRIM28, EI24, GRINA, TANGO6, COQ5, KRTAP2-3, CLCN5, MKI67, DRG1, F12, NUDT14, TUBE1, PLXNB1, ATP13A2, PPP1R14B, MTMR4, TNFSF12, DENND5B, MNX1, ANAPC11, ZDHHC12, MAPK14, ZNFX1, TMED1, PLEC, TIAM1, PCSK7, LRP5, RAB26, PSEN1, BMP4, ENDOV, SMAD7, RNF4, ZNF703, NOTCH1, SLC2A4RG, PIGQ, PRR11, LRPAP1, PGAP2, GGT1, SELENOM, ARID1A, C1orf116, YDJC, UQCC3, ILRUN, JPT2, PCID2, ITM2C, PPP1R35, UBE2T, IGSF8, HIGD2A, RUBCN, RBMX2, TINCR, ADAMTS7, AHCYL2, ASPNAT, BMF, FSTL3, MEPCE, ATG16L1, CBARP, KANSL2, CHPF2, CCDC24, ZFYVE26, YPEL5, S100A10, JADE1, TBC1D20, SCAMP4, FTH1, ZMYND19, CMTM4, KCNQ1, PIP5K1C
Column: mmc2.pdf-9-ENSG00000105677

Genes (80): MKI67, ILRUN, ANAPC11, TUBE1, EI24, RBMX2, RNF4, MAPK14, ARID1A, TANGO6, CCDC24, KCNQ1, TMED1, PCSK7, ZNFX1, TINCR, ADAMTS7, KRTAP2-3, SELENOM, TBC1D20, MEPCE, CMTM4, CBARP, ZMYND19, LRPAP1, LRP5, DRG1, BMF, PPP1R14B, PPP1R35, SMAD7, BMP4, UQCC3, TRIM28, AHCYL2, ATG16L1, ZFYVE26, PGAP2, CHPF2, JADE1, MT-CYB, COQ5, PIP5K1C, PRR11, MNX1, PIGQ, ITM2C, FSTL3, RAB26, S100A10, F12, PSEN1, ASPNAT, TNFSF12, NOTCH1, ZNF703, GRINA, ZDHHC12, SCAMP4, ATP13A2, HIGD2A, FTH1, CLCN5, TIAM1, MTMR4, SLC2A4RG, ENDOV, DENND5B, C1orf116, KANSL2, GGT1, YPEL5, NUDT14, PLXNB1, IGSF8, RUBCN, YDJC, UBE2T, PCID2, PLEC
Column: mmc2.pdf-9-TMEM147

Genes (77): SKIC8, IRX4, TRIAP1, ALDH9A1, GRB2, ZBTB47, PKN3, DENND2B, NFATC3, SDR42E1, ADORA2B, SHARPIN, CD151, NT5DC2, DPY19L1, FBXO21, GINS2, GLIPR2, MED8, DYNLT1, TMEM9, IMPA1, OAT, SLC16A5, RINL, SERTAD2, RPH3AL, ASNS, REPIN1, EIF2D, KCTD7, MAF1, TMEM25, AHCYL1, KLF4, CHST12, RFK, ZNF581, FAM120AOS, HSPBP1, C3orf52, ENC1, RPL35A, NSD2, AIFM3, RABAC1, RPL8, OAZ1, JARID2, SPATA33, HES1, PHPT1, UBE2S, AMMECR1L, TNRC18, CFAP410, MYO1D, LYPD6B, S100A14, COA7, SLC25A20, SEPTIN8, SARS1, NR2F6, GUK1, ZIC2, SGPL1, SIRAL1, SLC25A17, SSH1, LFNG, TMEM184A, FOXO6, MSLN, CD320, TENT4A, POLR2I
Column: mmc2.pdf-10-ENSG00000100335

Genes (76): IMPA1, EIF2D, NFATC3, LYPD6B, RPL35A, OAZ1, SERTAD2, S100A14, SGPL1, POLR2I, RPL8, NT5DC2, HES1, TRIAP1, KCTD7, KLF4, SLC25A17, OAT, AIFM3, MYO1D, TNRC18, ALDH9A1, GLIPR2, SLC16A5, UBE2S, FOXO6, JARID2, MAF1, ZNF581, AHCYL1, GUK1, NBL1, ZIC2, REPIN1, TMEM9, SPATA33, FBXO21, GRB2, CD151, DENND2B, SDR42E1, HSPBP1, RABAC1, SSH1, MED8, C3orf52, TMEM184A, NSD2, COA7, PKN3, SKIC8, DPY19L1, CHST12, ENC1, SIRAL1, SLC25A20, CD320, IRX4, NR2F6, MSLN, PHPT1, RFK, ZBTB47, ASNS, ADORA2B, LFNG, CFAP410, TMEM25, GINS2, DYNLT1, RPH3AL, TENT4A, SHARPIN, FAM120AOS, RINL, AMMECR1L
Column: mmc2.pdf-10-MIEF1

Genes (79): LIF, NRF1, ALDH3A1, TERF2IP, VPS4A, INPP4A, SLC29A4, RPL18A, USP30, TSPAN6, TRAPPC9, ADISSP, CMSS1, BRSK1, TERF2, CATSPER1, SERPINF2, TLE5, ZNF574, ZNF738, PFDN6, LSM5, NOP9, TMEM161A, HCN4, TRIP6, SFXN3, ABCA7, MXRA7, LAD1, PSMD11, ISYNA1, CSPG4, GLE1, LMF2, RPP25L, PTP4A3, HMOX1, COMMD9, MYL2, TUBA1C, ACO1, FAM120C, ETHE1, THOC5, TMEM70, UPP1, TCTN3, SHC2, SLC11A2, DNAJC4, RBM3, WARS1, CCN1, TUBD1, LSM12, C9orf78, TAF12, CISD1, CASP7, UBN1, IL18, UNC13B, TRAPPC2, STX11, POLR1C, POLM, UNC93B1, TBP, CACNA1H, SPPL2B, HMGA2, MAOB, KISS1R, MAPRE2, SPTLC1, LIMD2, ARF4, NXPH4
Column: mmc2.pdf-11-ENSG00000089053; mmc2.pdf-11-ANAPC5

Genes (75): RTL6, BLOC1S2, YWHAH, SKI, PSMA5, JTB, ABHD11, LY6K, KDM2B, MTMR1, WNT6, WDR62, EPDR1, SUSD6, NDUFAF5, SLC2A8, ENTREP3, POLR2L, PPP1R26, MARCHF2, MROH6, VDR, TNFRSF21, PITPNM3, CD63, CCDC9B, GATA2, NFKB1, PAQR5, CAMSAP3, SNX3, COL6A1, LZTS2, RNF182, GFER, H1-0, SERF1B, GAS2L1, CEP104, PCTP, SYN2, LDLRAP1, MANF, NR4A2, ADD1, KANK3, PKMYT1, FBXO9, SIRAL2, MAP2K2, GSN, VAPA, NTAQ1, SEMA3C, CYB5D1, PEX14, USP4, NECTIN1, FGD1, OXSR1, MIF, CKAP5, DOK4, ADAMTSL5, SLC25A29, DOC2B, TPGS1, CLSTN1, EIF3B, NDUFA11, SPRED2, C19orf25, TTC7B, ADAM15, HEATR3
Column: mmc2.pdf-12-ENSG00000172663

Genes (75): GFER, COL6A1, POLR2L, GATA2, ADAMTSL5, PPP1R26, NDUFAF5, KANK3, HEATR3, DOK4, ADAM15, H1-0, KDM2B, PAQR5, PEX14, LZTS2, GAS2L1, OXSR1, SEMA3C, JTB, CEP104, NDUFA11, CCDC9B, CCNQ, PKMYT1, FGD1, LY6K, SLC2A8, PITPNM3, FBXO9, SPRED2, BLOC1S2, VDR, SIRAL2, CLSTN1, TTC7B, SKI, USP4, RTL6, MTMR1, ENTREP3, SUSD6, LDLRAP1, CAMSAP3, YWHAH, RNF182, DOC2B, TNFRSF21, SERF1B, EPDR1, EIF3B, WDR62, MIF, SLC25A29, NR4A2, TPGS1, NECTIN1, C19orf25, ADD1, MROH6, SNX3, CYB5D1, WNT6, MANF, NTAQ1, GSN, VAPA, CKAP5, PSMA5, SYN2, PCTP, NFKB1, ABHD11, CD63, MAP2K2
Column: mmc2.pdf-12-TMEM134

Genes (74): COPS8, CTNND1, IFITM3, PCBD1, ATP6V1B2, BTRC, ACTMAP, UBE2N, IDH3A, GLI2, PLEKHF1, PPP1R13L, TTC4, SHISA8, GMEB1, WIPF2, ADAR, ACYP2, FARS2, INAFM1, OBSL1, CFDP1, ALKBH6, RPL22L1, RAB9A, B4GALNT4, SERTAD1, STARD7, RBBP4, DUSP9, EFCC1, MAGEA3, DOC2A, IL10RB, ATP9A, TMEM39B, LGALSL, SLC27A5, VMP1, LRRC59, ANXA7, RNF34, SLC25A30, IL6R, GUSB, BRK1, TPRA1, ADPGK, WDR76, SAMD13, TNS2, KLK8, CUL5, CHCHD5, KANSL3, VWA1, GPR176, PRICKLE3, PLOD1, PRKCSH, TPR, MIDEAS, FAM20C, STK39, PTP4A2, ADGRG1, PGAP6, STARD8, TRPM2, CCDC32, SPIN1, DAP3, LRRC57, H1-10
Column: mmc2.pdf-13-ENSG00000131779

Genes (75): VMP1, ATP9A, WDR76, PLEKHF1, CCDC32, RPL22L1, SHISA8, BRK1, GMEB1, CFDP1, TMEM39B, OBSL1, MIDEAS, VWA1, RNF34, TTC4, PRICKLE3, TRPM2, LRRC59, TPRA1, CTNND1, FAM20C, RBBP4, GUSB, LGALSL, PGAP6, B4GALNT4, STARD8, IL6R, PCBD1, GLI2, FARS2, STK39, ATP6V1B2, ADAR, KLK8, OTUD7B, COPS8, DOC2A, TPR, IFITM3, IDH3A, WIPF2, PPP1R13L, PLOD1, INAFM1, KANSL3, UBE2N, ADGRG1, ALKBH6, CUL5, MAGEA3, SLC25A30, SAMD13, SLC27A5, STARD7, TNS2, IL10RB, LRRC57, EFCC1, SERTAD1, ACYP2, GPR176, H1-10, BTRC, ANXA7, PTP4A2, CHCHD5, RAB9A, PRKCSH, ADPGK, SPIN1, ACTMAP, DUSP9, DAP3
Column: mmc2.pdf-13-PEX11B

Genes (81): MMADHC, APH1A, TMEM9B, TATDN2, GAR1, CRIP1, PKIG, CHRM4, CARD9, CPNE7, GRIN1, FES, NRBP1, SEH1L, TRIM72, PSMA6, UBE3B, MAML1, LRP8, CHD1L, CLYBL, RNF139, AAGAB, ATP6V0E1, FGFR1, REX1BD, TTC31, PXMP2, SLC25A1, PTPRJ, LAGE3, LMAN2, NCKAP1, HOXA7, NAA38, SLC4A3, CLDN9, MRPS26, LGI3, LTBP4, MYRF, ZFYVE1, SORBS3, GAL3ST1, TPRN, CNFN, MDH2, STX6, RAC3, GRB10, WNT7B, MEIS3, MRPS17, MTFMT, MGLL, SCAMP5, CDS1, DCXR, TRIM8, CYB5D2, YAP1, ETNK2, SEC22C, GNB5, LYNX1, RAB38, RAD1, SLC43A2, LTBP2, P4HA2, MLX, DIABLO, BCAP31, MTHFR, GPER1, MTFP1, USP11, KLF10, NQO1, SLC66A2, SRM
Column: mmc2.pdf-14-ENSG00000133195

Genes (82): CNFN, GRIN1, SRM, REX1BD, P4HA2, MTHFR, ZFYVE1, GAR1, SLC43A2, CRIP1, MEIS3, CARD9, LRP8, LTBP2, DCXR, TPRN, HOXA7, PSMA6, GNB5, NQO1, YAP1, TRIM72, KLF10, MGLL, GRB10, RAB38, FGFR1, LTBP4, NRBP1, MRPS26, MTFMT, MAML1, LYNX1, USP11, CDS1, CPNE7, STX6, SEC22C, CLDN9, SORBS3, MLX, NAA38, CHD1L, RAC3, CYB5D2, PKIG, WNT7B, ATP6V0E1, UBE3B, SCAMP5, MTFP1, NCKAP1, MDH2, LAGE3, MMADHC, TTC31, GPER1, TMEM9B, SLC25A1, AAGAB, MRPS17, CHRM4, LMAN2, DIABLO, FES, SLC4A3, SEH1L, PTPRJ, APH1A, GAL3ST1, TATDN2, PXMP2, BCAP31, SLC66A2, RAD1, MYRF, TRIM8, CLYBL, RNF139, ETNK2, AGO2, LGI3
Column: mmc2.pdf-14-SLC39A11

Genes (80): MOV10, FRG1, PLEKHO1, HAPLN3, SH3TC1, WDR5, MARVELD1, ABCC1, SEMA6A, TTC9B, RAC2, MCU, C12orf57, SKA1, BLTP2, SEMA3G, YIF1B, ZDHHC8, RCC2, GINS1, CRADD, FAM220A, GLTP, NHERF2, C1orf174, MID1, LOXL1, RPIA, TMED3, DIPK1B, TRMT2B, NIT2, ARIH2, FAM234B, SLC2A3, RPUSD1, MTCL2, PRR3, TRAPPC5, DDX19A, SYDE1, SIRT6, TLE1, SLC39A14, GNG4, SRPX2, STK25, PGLS, DGLUCY, DUSP10, POLRMT, SLC6A8, GHDC, TRA2A, EFHD1, RTN4RL2, ICAM1, AHCY, KRT16, MYDGF, TKT, CALU, PDHB, DDN, COPE, OBSCN, PRDX2, FKBP9, FDXR, LRRC42, INPP5D, SEZ6L2, ECE1, ALKBH7, SFR1, KCNS3, NTHL1, CRACR2A, UBE2M, CARNS1
Column: mmc2.pdf-15-ENSG00000164494; mmc2.pdf-15-PDSS2

Genes (75): FAM110D, C2CD4C, CCNDBP1, NRBF2, HLA-F, KLHDC7A, TLE3, C1QL1, PSMA4, ACSL1, HIBADH, ASTN2, GJB4, RILPL1, PCBP4, PPIL1, PMM2, NPRL2, ATP13A1, PRMT6, SLC35A1, TBC1D22B, GLYR1, CCNH, TTYH1, PPP2R1B, RPL24, ZNF609, NSUN5, SDHD, DNTTIP2, FLYWCH2, DMKN, MFAP2, TRAPPC3, GOLGA1, ZNF865, ABCA2, RIOK3, KPNA6, CHTF8, YARS1, SPTBN2, KMT5A, NINJ1, NTN1, MRPL41, AP3S2, NRGN, LHFPL2, WNT11, PLD3, LYSMD2, CAMK1, SGSM2, TMEM38A, TMEM216, ROCK1, SLC44A1, L2HGDH, GRM4, ANKRD37, ZNF579, CDH24, CSPG5, RPS14, GCHFR, IPPK, RABL6, THSD4, ANKLE2, DNMT1, YJEFN3, TMEM160, ICAM3
Column: mmc2.pdf-16-ENSG00000174276

Genes (76): PPP2R1B, KMT5A, ZNF579, RPS14, L2HGDH, ZNF609, TMEM216, GRM4, NSUN5, MRPL41, ASTN2, FAM110D, CAMK1, ZNF865, PLD3, KLHDC7A, PSMA4, CSPG5, CCNDBP1, RILPL1, SLC35A1, GCHFR, YJEFN3, TMEM38A, GJB4, NINJ1, TBC1D22B, SGSM2, ATP13A1, DMKN, RPL24, TRAPPC3, KPNA6, RIOK3, TMEM160, SPTBN2, SLC44A1, RABL6, ACSL1, ANKRD37, MT-ND2, CDH24, SDHD, HLA-F, DNTTIP2, NRBF2, ICAM3, PRMT6, TLE3, TTYH1, MFAP2, ANKLE2, LHFPL2, DNMT1, PPIL1, FLYWCH2, GOLGA1, THSD4, LYSMD2, YARS1, GLYR1, NPRL2, PCBP4, NRGN, CCNH, ROCK1, ABCA2, AP3S2, IPPK, C2CD4C, CHTF8, HIBADH, NTN1, WNT11, C1QL1, PMM2
Column: mmc2.pdf-16-ZNHIT2

Genes (75): CCDC88B, ARID3B, NOCT, SLC68A1, RPLP0, SRSF4, EPS8L2, PCSK9, ARTN, PTMS, GLUD1, MAGEB2, UBFD1, MTLN, GBA1, RNF11, SACK1D, PDE4B, SDF4, CYB5B, USP3, RPUSD4, NFS1, ADH5, MAPK11, LAMB1, MARCHF5, AIRIM, CHMP7, IRF6, SLC71A2, PRPF6, DALRD3, HMOX2, DEXI, G6PC3, RTN2, CDK2, LMTK2, TEX19, SPIRE2, FAM162A, C1D, LRRC4B, P2RX5, PTPN9, GALNT9, PPP3CC, GOPC, FKBP8, PLIN2, LRP3, GCC1, LAMC2, EXD2, RWDD2B, SLC35D1, YTHDF2, UNC119B, ZNF32, FKRP, CHMP3, NKIRAS1, CIMIP2C, IGSF3, SERF2, UBTD2, ODC1, CAMK2N2, WDR90, MAPK12, AP2S1, LRRC56, RSU1, COPS9
Column: mmc2.pdf-17-ENSG00000186501

Genes (75): SPIRE2, SLC35D1, EXD2, CHMP3, GCC1, WDR90, PTMS, IGSF3, G6PC3, COPS9, ZNF32, P2RX5, ARTN, DEXI, ODC1, TEX19, NOCT, USP3, PTPN9, NFS1, RWDD2B, GBA1, CHMP7, GLUD1, PLIN2, RPLP0, RSU1, KCTD13, C1D, UBTD2, UBFD1, DALRD3, PDE4B, CCDC88B, LMTK2, SDF4, MTLN, FAM162A, RPUSD4, ARID3B, UNC119B, CIMIP2C, GOPC, RTN2, SLC68A1, PCSK9, PRPF6, SRSF4, CYB5B, CAMK2N2, EPS8L2, IRF6, LRP3, ADH5, YTHDF2, MAGEB2, NKIRAS1, CDK2, MAPK11, HMOX2, SLC71A2, FKBP8, SERF2, LAMB1, LAMC2, MAPK12, LRRC56, AIRIM, SACK1D, AP2S1, PPP3CC, FKRP, GALNT9, RNF11, LRRC4B
Column: mmc2.pdf-17-TMEM222

Genes (75): CHST14, PI4KB, PSMB10, TMEM115, KATNIP, SLC4A8, GALNT10, PDXDC1, ADAP2, CAP1, SNAP23, U2AF1L4, FMR1, ELP5, CFD, DEGS1, RCHY1, YBX3, DDRGK1, PTOV1, WDFY2, SEMA4F, APEX2, ASAP1, HMGCS1, SPRR2D, PHAF1, ACAT2, TADA3, RPSA, KLHL17, UBE2V1, MRPS7, LIMA1, POP1, GLOD4, MRPL15, SELENOK, RNF185, SOCS6, PLAT, B4GALT2, CFAP20DC, SELENOW, INPP5F, SRRM3, CTDSP2, DCTN2, RPA2, SARDH, ROBO3, DNAJC14, RNASEH2B, MLST8, CERS4, AKR7A2, RNASEH1, USP2, PSD, CDCA7L, TMEM132A, ATP2C2, TSPAN31, B9D2, AP3S1, CRTC3, RHEB, POR, PGRMC1, ABCD1, KCTD5, DIP2C, NUDT4, AMOTL2, FAAP100
Column: mmc2.pdf-18-ENSG00000185803

Paper: PMC11465047 (part 1 of 2)
